Gene lists read by software from the paper's tables and supplementary files (Rummagene). Names were converted to human gene symbols, whatever the organism studied; row order is not kept.

Genes (82): ADH4, ALDOB, ALPL, ANXA4, AOX1, APOC1, APOC4, ARHGAP1, ART3, ASGR2, ASL, ASS1, B2M, BHMT, C1QA, C2, CACNA2D1, CD163, CD248, CDH17, CELA3B, COL18A1, COL1A1, COPS3, CORO1A, CPB1, CR2, CS, DMGDH, DSC2, ECH1, EXT1, F12, FAM3C, FCN1, FLNB, G6PD, GANAB, GM2A, GOT2, GPX3, GRN, GSN, HEG1, HK3, HMGCS1, HPR, HSP90AB1, HSPA5, IDH1, KIT, L1CAM, LASP1, LCP1, LDHB, LGALS3BP, LIPC, MAP4, MCAM, MRC2, NAGLU, NT5E, PCSK9, PLXND1, PON3, PPP1R7, PRMT1, PTPN6, SEMA4G, SNCA, SND1, STAB1, THEMIS, TIE1, TMT1A, TNC, TNXB, TPP1, UGP2, VCAN, WFDC2, YWHAQ
Column: mmc4.xlsx-Supplementary_Table_4-Unnamed_39
Caption: Supplemental table 4

Genes (1682): A1BG, A2M, AADAT, AARS1, ABAT, ABHD14B, ABI3BP, ABRACL, ACAA1, ACAA2, ACADL, ACADM, ACADSB, ACADVL, ACAN, ACAT1, ACAT2, ACE, ACHE, ACLY, ACO1, ACO2, ACOX1, ACOX2, ACP1, ACP5, ACTB, ACTG1, ACTN1, ACTN4, ACTR1A, ACTR2, ACTR3, ACTRT3, ADA2, ADAM17, ADAMDEC1, ADAMTS13, ADAMTSL2, ADAMTSL4, ADGRF5, ADGRG2, ADGRG6, ADGRL4, ADH1A, ADH1B, ADH1C, ADH4, ADH5, ADH6, ADHFE1, ADIPOQ, ADISSP, ADK, ADNP2, ADSL, ADSS2, AEBP1, AFM, AGA, AGL, AGRN, AGT, AGXT, AHCY, AHNAK, AHSA1, AHSG, AHSP, AIFM1, AK1, AK2, AK3, AKAP12, AKAP9, AKR1A1, AKR1C1, AKR1C3, AKR1C4, AKR7A2, AKR7A3, ALAD, ALCAM, ALDH16A1, ALDH1A1, ALDH1A3, ALDH2, ALDH4A1, ALDH5A1, ALDH6A1, ALDH7A1, ALDH9A1, ALDOA, ALDOB, ALDOC, ALPL, AMACR, AMBP, AMDHD1, AMPD2, AMY1A, AMY2A, ANG, ANGPTL3, ANGPTL4, ANGPTL6, ANGPTL8, ANP32A, ANPEP, ANTXR1, ANXA1, ANXA11, ANXA3, ANXA4, ANXA5, ANXA6, AOC3, AOX1, AP1B1, AP1G1, AP1M1, AP1S1, AP1S2, AP3B2, APCS, APEH, APEX1, API5, APLP1, APMAP, APOA1, APOA2, APOA4, APOA5, APOB, APOBEC3F, APOC1, APOC3, APOC4, APOD, APOE, APOF, APOH, APOL1, APOM, APP, APPL2, APRT, ARAP1, ARCN1, ARG1, ARHGAP1, ARHGAP18, ARHGDIA, ARHGDIB, ARPC1A, ARPC1B, ARPC2, ARPC3, ARPC5, ARRB1, ARSA, ART3, ART4, ASAP2, ASGR2, ASL, ASPDH, ASPN, ASS1, ATF6, ATF6B, ATG3, ATIC, ATP1B1, ATP2A3, ATP5F1A, ATP5F1B, ATP6AP1, ATP6V1A, ATRN, AXL, AZGP1, B2M, B3GALNT1, B3GAT3, B3GNT2, B3GNT7, B3GNT8, B4GALT1, B4GAT1, BAAT, BASP1, BCAM, BCHE, BGN, BHMT, BHMT2, BID, BIN1, BIN2, BKGD, BLMH, BLVRA, BLVRB, BMP1, BOC, BPGM, BPIFB1, BPNT1, BST1, BST2, BTD, BTK, C1QA, C1QB, C1QBP, C1QC, C1QTNF5, C1R, C1RL, C1S, C2, C3, C4A, C4B, C4BPA, C4BPB, C5, C6, C7, C8A, C8B, C8G, C9, CA1, CA2, CA3, CAB39, CACNA2D1, CACYBP, CADM1, CALD1, CALML5, CALR, CALU, CAMP, CAND1, CANX, CAP1, CAPG, CAPN1, CAPN2, CAPNS1, CAPZA1, CAPZA2, CAPZB, CARS1, CASP14, CASP3, CAST, CAT, CAVIN2, CBLN1, CBLN4, CBR1, CBR4, CBS, CCDC126, CCDC50, CCL14, CCL15, CCL16, CCN2, CCS, CCT2, CCT3, CCT5, CCT6A, CCT6B, CCT7, CCT8, CD109, CD14, CD163, CD177, CD226, CD248, CD276, CD300A, CD44, CD48, CD55, CD58, CD59, CD5L, CD84, CD9, CD93, CDA, CDC37, CDC42, CDH1, CDH11, CDH13, CDH16, CDH17, CDH2, CDH23, CDH5, CDH6, CDHR2, CDHR5, CDON, CEACAM1, CEACAM6, CELA3A, CELA3B, CEMIP, CENPE, CEP104, CES1, CES2, CETP, CFB, CFD, CFH, CFHR1, CFHR2, CFHR3, CFHR5, CFI, CFL1, CFP, CHAD, CHCHD4, CHGA, CHI3L1, CHIT1, CHL1, CHRD, CHST15, CHST3, CILP, CILP2, CKAP5, CKM, CLEC11A, CLEC3B, CLIC1, CLIC4, CLIP2, CLN5, CLPS, CLSTN1, CLSTN3, CLTC, CLU, CLYBL, CMBL, CMPK1, CNDP1, CNDP2, CNN2, CNOT1, CNTFR, CNTN1, CNTN3, CNTN4, COL12A1, COL14A1, COL15A1, COL16A1, COL18A1, COL1A1, COL1A2, COL4A2, COL5A1, COL5A2, COL6A1, COL6A2, COL6A3, COLEC10, COLEC11, COMP, COPA, COPB2, COPE, COPG1, COPS2, COPS3, COPS4, COPS5, COPS6, COPS7A, COPS8, CORO1A, CORO1B, CORO1C, COTL1, CP, CPA1, CPA2, CPB1, CPB2, CPD, CPM, CPN1, CPN2, CPOX, CPPED1, CPQ, CPS1, CPSF3, CR1, CR2, CREG1, CRELD1, CRHBP, CRISP3, CRK, CRKL, CRLF3, CRP, CRTAC1, CRYL1, CRYZ, CS, CSF1, CSF1R, CSK, CSPG4, CSRP1, CST1, CST3, CST6, CSTA, CSTB, CTBS, CTH, CTSA, CTSB, CTSC, CTSD, CTSF, CTSG, CTSH, CTSL, CTSS, CTSZ, CTTN, CUL1, CUL3, CUL4B, CUTA, CXCL16, CYB5A, CYB5R3, CYCS, CYFIP1, CYP20A1, CYRIB, CZIB, DAG1, DAPP1, DARS1, DBH, DBI, DBN1, DBNL, DCBLD1, DCD, DCPH1, DCPS, DCTN2, DCUN1D1, DCXR, DDAH1, DDAH2, DDB1, DDI2, DECR1, DECR2, DHRS11, DIAPH1, DIPK2B, DKK3, DLD, DMBT1, DMGDH, DMTN, DNAJB11, DNAJC3, DNASE1, DNER, DNM1L, DNPEP, DNPH1, DPEP1, DPEP2, DPP3, DPP4, DPP7, DPP9, DPYD, DPYS, DPYSL2, DSC1, DSC2, DSG1, DSG2, DSP, DSTN, DUSP3, ECH1, ECHDC1, ECHDC2, ECHDC3, ECHS1, ECM1, ECM2, EEF1B2, EEF1D, EEF1G, EEF2, EFEMP1, EFEMP2, EFHD2, EFNA1, EFNB1, EGFR, EHD1, EHD3, EIF2S1, EIF3B, EIF3J, EIF3K, EIF4A1, EIF4A2, EIF4E, EIF4G1, EIF4H, EIF6, ELOB, EMILIN1, EMILIN3, EML2, ENDOD1, ENG, ENO1, ENO2, ENPEP, ENPP1, ENPP2, ENPP5, ENSA, ENTPD5, EPHA1, EPHA4, EPHB4, EPHX1, EPHX2, EPRS1, EPS15L1, ERAP1, ERAP2, ERCC6L2, ERH, ERP29, ERP44, ESAM, ESD, ESYT1, ESYT2, ETF1, EXT1, EXT2, EXTL2, EZR, F10, F11, F12, F13A1, F13B, F2, F5, F7, F8, F9, FABP1, FABP5, FABP6, FAH, FAHD2A, FAM20A, FAM20C, FAM234A, FAM3C, FAP, FASN, FAT1, FAT4, FBLN1, FBLN2, FBLN5, FBN1, FBP1, FBP2, FBXO7, FCAMR, FCGBP, FCGR2A, FCGR3A, FCGR3B, FCGRT, FCMR, FCN1, FCN2, FCN3, FCRL5, FDPS, FERMT2, FERMT3, FETUB, FGA, FGB, FGFBP2, FGFR1, FGFR4, FGG, FGGY, FGL1, FGL2, FH, FHL1, FIS1, FKBP1A, FKBP2, FKBP3, FKBP4, FLII, FLNA, FLNB, FLNC, FLRT3, FLT4, FMOD, FN1, FNTA, FOLR2, FOXC2, FSCN1, FSTL1, FSTL3, FTH1, FTL, FUCA1, FUCA2, FUOM, FYB1, G6PD, GALM, GALNS, GALNT1, GALNT2, GALNT5, GALNT6, GALNT7, GALT, GAMT, GANAB, GAPDH, GART, GAS6, GASK1A, GATD3, GATM, GBE1, GBP1, GC, GCA, GCHFR, GCLC, GCLM, GDA, GDF2, GDI1, GDI2, GFRA2, GFUS, GGCT, GGH, GGT5, GGT7, GHR, GINM1, GKN1, GLA, GLB1, GLDC, GLDN, GLIPR2, GLO1, GLOD4, GLRX, GLRX3, GLUL, GM2A, GMFG, GNAQ, GNMT, GNPDA1, GNPDA2, GNPTG, GOLIM4, GOLM1, GOLM2, GOT1, GOT2, GP1BA, GP5, GP6, GPC1, GPD1, GPI, GPLD1, GPNMB, GPS1, GPT, GPX1, GPX3, GPX4, GRAP2, GRB2, GRHPR, GRN, GRPEL1, GSN, GSR, GSS, GSTM2, GSTO1, GSTP1, GUCA2B, GUSB, GYG1, H1-4, H1-5, H3C1, H4C1, H6PD, HAAO, HABP2, HADH, HAGH, HAL, HAO1, HARS1, HAVCR2, HBA1, HBB, HBD, HBG1, HCLS1, HDGF, HDHD3, HEBP1, HEBP2, HEG1, HELZ, HERC2, HEXA, HEXB, HGD, HGFAC, HGS, HIBADH, HINT2, HK1, HK3, HLA-A, HLA-B, HLA-C, HLA-DPB1, HMCN1, HMCN2, HMGB2, HMGCS1, HMGCS2, HNRNPA2B1, HNRNPAB, HNRNPD, HNRNPK, HNRNPU, HOGA1, HP, HPCAL1, HPD, HPR, HPRT1, HPSE, HPX, HRG, HSD17B10, HSD17B4, HSP90AA1, HSP90AB1, HSP90B1, HSPA13, HSPA1A, HSPA1L, HSPA4, HSPA4L, HSPA5, HSPA8, HSPA9, HSPB1, HSPD1, HSPE1, HSPG2, HSPH1, HTRA1, HYOU1, ICAM1, ICAM2, ICAM3, ICOSLG, IDE, IDH1, IDH2, IDS, IFI35, IFNAR1, IGDCC4, IGF2, IGF2R, IGFALS, IGFBP1, IGFBP2, IGFBP3, IGFBP4, IGFBP5, IGFBP6, IGFBP7, IGLL1, IL13RA1, IL1R2, IL1RAP, IL2RA, IL33R, IL6R, IL6ST, IL7R, ILF2, ILF3, ILK, IMPA1, INF2, INHBC, INHBE, IQGAP1, IQGAP2, IRGQ, ISG15, ISLR, ISOC1, ISOC2, IST1, ITGA1, ITGA2, ITGA5, ITGA7, ITGA9, ITGAM, ITGB1, ITGB2, ITGB3, ITIH1, ITIH2, ITIH3, ITIH4, ITIH5, ITM2B, IVD, JAML, JUP, KALRN, KARS1, KCTD12, KDR, KHK, KIAA0319L, KIAA0513, KIF2A, KIT, KLK6, KLKB1, KMT2D, KNG1, KPNB1, KREMEN1, KYAT1, KYNU, L1CAM, LAMA2, LAMA3, LAMA5, LAMB1, LAMB2, LAMC1, LAMP1, LAMP2, LAMTOR5, LAP3, LASP1, LBP, LCAT, LCN2, LCP1, LDHA, LDHB, LDLR, LEPR, LGALS1, LGALS3BP, LGALSL, LHPP, LILRA2, LILRA3, LILRA5, LILRA6, LILRB1, LILRB2, LILRB5, LIMS1, LIPC, LIPG, LMAN1, LMAN2, LMNA, LMNB1, LOXL3, LPA, LPL, LRG1, LRP1, LRPAP1, LRRC19, LRRC4B, LRRC59, LRRFIP1, LRRN1, LRRN4, LSAMP, LSM2, LSM8, LSR, LTA4H, LTBP1, LTBP2, LTBP4, LTF, LUM, LXN, LY6G6F, LYPD3, LYVE1, LYZ, MACF1, MACROH2A1, MADCAM1, MAN1A1, MAN1B1, MAN1C1, MAN2A1, MAN2A2, MAN2B1, MAN2B2, MAN2C1, MANBA, MANF, MANSC1, MAP4, MAPK1, MAPK14, MAPRE1, MAPRE2, MARCKS, MARCO, MASP1, MASP2, MAT1A, MAT2A, MAT2B, MATN2, MB, MBL2, MCAM, MDH1, MDH2, ME1, ME2, MEGF10, MEGF8, MEGF9, MERTK, MESD, MET, MFAP4, MGAM, MGAT1, MGAT2, MGAT3, MGLL, MGP, MIA3, MID2, MIEN1, MIF, MINPP1, MLEC, MLYCD, MMP19, MMP2, MMP3, MMP8, MMP9, MMRN1, MMRN2, MMUT, MNDA, MPO, MPP1, MPST, MRC1, MRC2, MRI1, MSLN, MSN, MST1, MSTN, MTAP, MTHFS, MTPN, MTTP, MUC1, MUC5B, MYG1, MYH7, MYH7B, MYH9, MYL1, MYL3, MYL6, MYL9, MYLK, MYOC, MYOM3, NACA, NAGA, NAGK, NAGLU, NAGPA, NAMPT, NANS, NAP1L1, NAP1L4, NAPA, NAPRT, NASP, NAXE, NCAM1, NCAM2, NCAN, NCK2, NDRG2, NDST1, NEB, NECTIN1, NECTIN2, NEGR1, NELL2, NENF, NEO1, NEXN, NFASC, NHERF1, NHLRC2, NID1, NIF3L1, NIT1, NIT2, NLN, NME1, NME3, NMI, NMT1, NOTCH1, NOTCH2, NOTCH3, NOTUM, NPC2, NPEPPS, NPL, NPTX2, NQO2, NRCAM, NRDC, NRGN, NRP1, NRP2, NSFL1C, NT5DC1, NT5E, NTM, NUCB1, NUCLEOLIN, NUDC, NUDT5, NUTF2, OAF, OGDH, OGN, OIT3, OLA1, OLFM1, OLFM2, OLFM4, OLFML3, OMD, ORM1, ORM2, OSCAR, OSMR, OSTF1, OTC, OTOA, OTUB1, P4HB, PA2G4, PACSIN2, PAFAH1B1, PAFAH1B2, PAH, PAICS, PAIP1, PAK2, PALM2AKAP2, PAM, PAPLN, PARK7, PARVB, PBLD, PCBD1, PCBP1, PCCA, PCCB, PCDH1, PCDH12, PCDH18, PCDH9, PCDHGC3, PCK2, PCMT1, PCOLCE, PCOLCE2, PCSK1N, PCSK9, PCYOX1, PDCD10, PDCD1LG2, PDCD5, PDCD6, PDCD6IP, PDE5A, PDGFRA, PDGFRB, PDIA3, PDIA4, PDIA5, PDIA6, PDLIM1, PDLIM7, PDXK, PEA15, PEAR1, PEBP1, PEBP4, PECAM1, PEPD, PF4, PF4V1, PFAS, PFDN2, PFKP, PFN1, PGAM1, PGAM2, PGC, PGD, PGK1, PGLS, PGLYRP1, PGLYRP2, PGM1, PGM2, PGM3, PGP, PGRMC1, PHPT1, PHYKPL, PI16, PI3, PIGR, PIK3IP1, PIK3R1, PILRA, PIP, PIP4K2A, PIPOX, PITHD1, PITPNB, PKHD1L1, PKLR, PKM, PLA2G15, PLA2G7, PLAUR, PLD3, PLD4, PLEC, PLEK, PLG, PLIN3, PLS1, PLS3, PLTP, PLXDC1, PLXDC2, PLXNA1, PLXNB1, PLXNB2, PLXND1, PM20D1, PMEL, PNLIP, PNP, PNPO, PODN, PODXL, POFUT4, POMGNT1, PON1, PON3, POR, POSTN, PPA2, PPBP, PPCS, PPIA, PPIB, PPIC, PPM1A, PPM1F, PPP1CA, PPP1R11, PPP1R7, PPP2R1A, PRAP1, PRCP, PRDX1, PRDX2, PRDX3, PRDX4, PRDX5, PRDX6, PREP, PRF1, PRG2, PRG4, PRKACB, PRKAR1A, PRKAR2A, PRKAR2B, PRKCSH, PRKG1, PRL, PRMT1, PRNP, PROC, PROCR, PROS1, PROZ, PRSS2, PRSS3, PRSS8, PSAP, PSAT1, PSMA1, PSMA2, PSMA3, PSMA4, PSMA5, PSMA6, PSMA7, PSMB1, PSMB10, PSMB2, PSMB3, PSMB4, PSMB5, PSMB6, PSMB7, PSMB8, PSMB9, PSMC2, PSMD13, PSMD2, PSMD3, PSMD9, PSME1, PSME2, PSMF1, PSTPIP2, PTBP1, PTGDS, PTGES3, PTGR1, PTK2, PTK7, PTPN11, PTPN6, PTPRB, PTPRC, PTPRD, PTPRF, PTPRG, PTPRJ, PTPRK, PTPRM, PTPRS, PTPRZ1, PTX3, PUF60, PVR, PXDN, PYGB, PYGL, PZP, QDPR, QPRT, QSOX1, QSOX2, RAB10, RAB14, RAB27B, RAB6A, RAB7A, RAD23A, RAD23B, RAN, RANBP3, RAP1GAP2, RARRES2, RASA1, RASA3, RBBP4, RBKS, RBP4, RCN1, RDX, RECK, REEP5, REEP6, REG1A, REG1B, REG3A, RELN, RET, REXO2, RGMA, RGS10, RGS18, RIDA, RNASE1, RNASE2, RNASE4, RNASET2, RNF20, RNH1, RNPEP, ROBO1, ROBO4, ROCK2, RPIA, RPLP1, RPLP2, RPS20, RRBP1, RSU1, RTN4R, RTN4RL2, S100A11, S100A12, S100A4, S100A8, S100A9, S100P, SAA1, SAA2, SARDH, SBDS, SBSN, SCARA5, SCFD1, SCG3, SCGB3A1, SCLY, SCP2, SCRN2, SDC1, SDF4, SDHA, SDK1, SDK2, SEC14L2, SEC14L4, SEC23A, SECTM1, SELE, SELENBP1, SELENOP, SELL, SELP, SEMA3A, SEMA3F, SEMA3G, SEMA4A, SEMA4B, SEMA4D, SEMA4G, SEMA6A, SEMA6B, SEMA7A, SEPHS1, SERPINA1, SERPINA10, SERPINA11, SERPINA3, SERPINA4, SERPINA5, SERPINA6, SERPINA7, SERPINB1, SERPINB10, SERPINB6, SERPINB9, SERPINC1, SERPIND1, SERPINE1, SERPINE2, SERPINF1, SERPINF2, SERPING1, SERPINI1, SEZ6L, SF3A1, SFTPB, SFTPD, SH3BGRL, SH3BGRL3, SH3GLB1, SHBG, SHMT1, SHMT2, SHPK, SHTN1, SIAE, SIGLEC1, SIGLEC9, SIL1, SIRPB1, SKAP2, SKP1, SLC25A4, SLC38A10, SLC39A14, SLC3A2, SLC46A2, SLPI, SMOC1, SMPDL3A, SMPDL3B, SNCA, SND1, SNED1, SNX2, SOD1, SOD2, SOD3, SORD, SPARC, SPARCL1, SPINK1, SPINK5, SPINT1, SPON1, SPON2, SPP1, SPP2, SPR, SPTAN1, SPTB, SPTBN1, SPTBN4, SRC, SRGN, SRI, SSBP1, SSC5D, ST3GAL6, ST6GAL1, ST6GALNAC1, STAB1, STAT1, STAT5B, STATH, STC1, STC2, STIP1, STK24, STMN1, STRADB, STRAP, STX11, STX7, STXBP2, SUCLG1, SUCLG2, SULT2A1, SUOX, SUSD2, SUSD5, SVEP1, SYNCRIP, SYTL4, TAGLN, TAGLN2, TALDO1, TARS1, TBCA, TCN2, TEK, TEX13A, TF, TFPI, TFRC, TGFB1, TGFBI, TGFBR2, TGFBR3, TGOLN2, THBS2, THBS4, THEMIS, THOP1, THY1, TIE1, TIMD4, TIMP1, TIMP2, TJP2, TKT, TLN1, TMEM132A, TMEM132C, TMOD3, TMSB4X, TMT1A, TNC, TNFSF13B, TNN, TNNC1, TNXB, TOP1, TP53I3, TPD52, TPD52L2, TPI1, TPK1, TPM1, TPM3, TPM4, TPP1, TPP2, TRAP1, TRAPPC3L, TREML1, TREML2, TRHDE, TSG101, TSN, TSNAXIP1, TTC36, TTC38, TTN, TTR, TUBA4A, TUBA8, TUBB1, TWF2, TXN, TXNDC15, TXNDC17, TXNDC5, TXNL1, TXNRD1, TXNRD2, TYMP, TYRO3, UBA1, UBA2, UBA7, UBASH3B, UBE2K, UBE2L3, UBE2N, UBE2O, UCHL3, UGDH, UGGT1, UGP2, UMOD, UNC13D, UNC80, UPB1, UROC1, UROD, USO1, USP14, USP15, USP5, VASN, VASP, VAT1, VCAM1, VCAN, VCL, VCP, VIM, VMO1, VNN1, VPS26A, VPS35, VPS37A, VSIG4, VTN, VWA1, VWF, WARS1, WAS, WDR1, WDR44, WFDC2, WFIKKN2, XDH, XPNPEP1, XPNPEP2, XRCC5, XRCC6, XYLT2, YARS1, YWHAB, YWHAE, YWHAG, YWHAH, YWHAQ, YWHAZ, ZFR, ZG16, ZG16B, ZYX
Column: mmc3.xlsx-Supplementary_Table_3-Unnamed_4
Caption: Supplemental table 3

Paper: PMC9972571
